Paper: PMC9602071
Source: Rummagene, which extracts columns of genes from supplementary tables. Genes are given as human symbols even where the study used another organism, and not in the table's order.

Column: genes-13-01721.nxml--Gene_Symbol
Caption: The 20 proteins listed in **Table 3**  List of top 20 interactions common to teratozoospermia and azoospermia from a protein-protein analysis using the STRING application of Cytoscape. The genes are arranged in descending order of their degree of centrality, along with their respective average shortest path length, betweenness centrality, closeness centrality, and the clustering coefficientAURKATRIP13PLK4DLGAP5RACGAP1KIF2CDTLCDCA2KPNA2TACC3MND1ATAD2CAV1DDX3XEIF4A2CASP1SYCP3TRIP12TEX15SDPR
Genes (25): ADAMTS5, CDCA2, CLDN5, DDX43, DGAT2, DLGAP5, EFHC1, EIF4A2, GTF2A2, HNRNPM, KIF2C, OSBPL10, PARM1, PLK4, PPP1R36, PRKAA1, RACGAP1, RALGPS2, REXO5, SPA17, SPATA22, TAF5, TKTL1, TPTE, UBE2D3

Column: genes-13-01721.nxml--Name
Genes (20): ATAD2, AURKA, CASP1, CAV1, CAVIN2, CDCA2, DDX3X, DLGAP5, DTL, EIF4A2, KIF2C, KPNA2, MND1, PLK4, RACGAP1, SYCP3, TACC3, TEX15, TRIP12, TRIP13
